Paper: PMC13507764
Gene lists read by software from the paper's tables and supplementary files (Rummagene). Names were converted to human gene symbols, whatever the organism studied; row order is not kept.

Column: PPUL-61-0-s001.docx-0-Genetic_results; PPUL-61-0-s001.docx-0-Genetic_results_1
Genes (16): DNAH5, CCDC40, NME8, RSPH1, RSPH9, DNAAF11, DNAI2, HYDIN, DNAH11, CCNO, DNAH9, SPAG1, GAS2L2, DNAAF3, RSPH4A, DNAAF1

Column: PPUL-61-0-s001.docx-0-Genetic_results_2
Genes (17): DNAAF11, FOXJ1, RSPH4A, RSPH9, DNAAF3, HYDIN, CCDC39, DNAAF1, CCNO, DNAI2, CCDC40, RSPH1, DNAH5, DNAH9, DNAH11, SPAG1, DNAAF5
